Paper: PMC9822106 (part 40 of 178)
Source: Rummagene, which extracts columns of genes from supplementary tables. Genes are given as human symbols even where the study used another organism, and not in the table's order.

Column: pcbi.1010761.s009.xlsx-Endo_GEMs-V4422
Genes (24): IGIP, LFNG, HGSNAT, CD74, PLEKHM1, LGALS2, ZBTB43, SCGB3A1, FAM53B, TMEM191B, ATXN2, FAR2, DMXL2, PHKG1, MAN2A2, NFKBID, NUP153, INTS4, ABCD1, DCLRE1C, SGSM1, CDH11, KIF21B, EDRF1

Column: pcbi.1010761.s009.xlsx-Endo_GEMs-V4423
Genes (25): ABI3BP, PIK3C2B, ZNF592, CENPC, MORN3, KCNQ1, ATP6V0A2, TRIM13, RNF216, DENND1B, SMAD3, CARS2, FXYD6, ADAT1, ZBTB32, NRDE2, GPR162, VILL, ABHD15, SPNS3, PHC3, TUT1, CHMP6, RXRB, DGKE

Column: pcbi.1010761.s009.xlsx-Endo_GEMs-V4424
Genes (24): ARHGEF3, IL24, PATZ1, BGN, DENND2D, CUL9, EPCAM, ATP13A2, DAPK1, FUCA1, MTF1, ZC3H6, CCAR2, ABCB10, GLUL, DENND1A, PRH1, LTB, TCTN3, WDTC1, TRIM8, INTS4, SMNDC1, LPIN2

Column: pcbi.1010761.s009.xlsx-Endo_GEMs-V4425
Genes (26): MITF, PHKB, HIVEP2, BEX4, PTER, HMGCR, ASNS, SEMA6A, LMTK3, POLR3E, WDFY3, AP1G2, VCPKMT, GRK3, BNIP3L, SRPX, MKLN1, TMEM200A, AFTPH, CTSC, JOSD1, PPP1R3D, FBLN1, GATAD2A, ZNF687, MTRFR

Column: pcbi.1010761.s009.xlsx-Endo_GEMs-V4426
Genes (25): DKK3, PLAGL1, DENND4B, FLVCR2, SLAIN1, MAD2L1, PIF1, LYL1, KCNMA1, ZNF703, LYRM9, USP25, CYRIA, DGKH, SESN3, ATAD2B, CSTA, MAFB, LYZ, RRAGD, NEDD1, ZNF267, IL32, TMEM40, ATXN7

Column: pcbi.1010761.s009.xlsx-Endo_GEMs-V4427
Genes (28): UBXN2B, HAVCR2, NIPBL, MICAL3, DENND2D, AKAP12, LRRC37B, PSPC1, LRRC58, USP6, EMP1, STARD9, CCL21, PDE4DIP, MS4A6A, VMO1, AGER, SLC9A9, L3MBTL4, PDPR, SAMD9, C5orf22, SNTB1, COL15A1, FNDC1, FOS, ZNF597, HERC3

Column: pcbi.1010761.s009.xlsx-Endo_GEMs-V4428
Genes (29): FEM1A, ZDHHC7, FUT8, BCO2, ASGR2, RNFT1, TSPAN13, TET2, MSC, ZNF419, TYMS, NR2C2, MRPS31, RASA2, RFFL, ITGB2, KIZ, OAF, PIK3C2B, SDR42E2, CLEC4E, SPON2, PAQR7, MAPK8IP3, SUSD6, DENND1B, BNIP3, LIN37, ACSS1

Column: pcbi.1010761.s009.xlsx-Endo_GEMs-V4429
Genes (25): RBM10, ATF1, SMOX, KAT2B, LMBR1L, MPZ, FGR, C1S, CXorf38, VEGFA, GGT5, RPS6KB1, DENND1B, ADPRM, KANSL1, ZNF284, CBX7, CRTC1, CDAN1, SDC2, CASD1, CCDC136, MFAP4, POLR1F, P2RY11

Column: pcbi.1010761.s009.xlsx-Endo_GEMs-V4430
Genes (24): ZMAT3, MED13L, DCN, RECK, RCAN2, ITGA9, MRTFB, ANGEL2, TIPARP, MESP1, CIART, BHLHE40, QTMAN, ZNF439, CEMIP, TMUB2, ATXN7L2, ZBTB11, PROB1, ZNF571, NSUN3, ADNP, SLC25A40, GMPR

Column: pcbi.1010761.s009.xlsx-Endo_GEMs-V4431
Genes (26): ZFP82, RASSF3, MAN2B1, MITF, ZCCHC10, ALDH3B1, DUSP5, S100A2, CXCL10, DPP4, CXCL17, KIN, PCDH1, ZNF814, AP5Z1, SPRR2D, STAM, NPLOC4, JOSD1, ZNF267, MAD2L1, PRRT3, INTS4, UBR5, CTSZ, ZBTB21

Column: pcbi.1010761.s009.xlsx-Endo_GEMs-V4432
Genes (24): ALS2, CHST15, ACAD8, GABPB2, CLDN4, CA2, NPPC, AP4S1, VWF, DDHD1, SYS1, GPD2, ZFP91, MAGEH1, ZNF587B, SDC1, KLRG1, MILR1, WDFY1, EXOC4, ATG16L1, ZNF682, MYB, ZNF280B

Column: pcbi.1010761.s009.xlsx-Endo_GEMs-V4433
Genes (25): LRFN1, USP32, ZFYVE27, GABRP, GPAT3, LUM, CEP162, LOXL2, SARM1, MUC1, GLIPR2, COA6, CDK10, RBKS, LAMP3, SMAD4, MAP4K4, SIT1, MBTD1, ALOX5AP, SHTN1, HS3ST1, RBM26, ZFAT, KIZ

Column: pcbi.1010761.s009.xlsx-Endo_GEMs-V4434
Genes (23): RFTN1, PSPC1, KMT2D, E2F5, TRIM11, TRAPPC5, CFAP410, MT1F, RAB21, AGO2, INTS6L, CHD8, KLHL15, ZNF551, MATN3, IGF2R, RHOU, DHX8, PRSS27, DIS3, CCNA2, EHF, BROX

Column: pcbi.1010761.s009.xlsx-Endo_GEMs-V4435
Genes (23): ARID1A, FXYD2, RABL2B, CCDC97, NFKBIA, NRIP1, APOC1, OSBPL11, PGD, H2AC6, CNOT8, ALOX5, RCSD1, GPC3, FABP5, DMTF1, ZNF549, GLUL, LST1, PSEN1, RHOT1, ATP8B2, SPEF2

Column: pcbi.1010761.s009.xlsx-Endo_GEMs-V4436
Genes (26): COG5, MPP1, TAGLN, ZNF597, DOK3, TUBB2B, ARL17B, RFX3, TDRD9, PCYT2, SNX13, TFCP2, RBBP5, PLXDC1, GCNT4, SLC15A4, SAP25, SNX18, ZNF432, NDRG2, C15orf40, POLI, CDK5RAP1, RASSF2, GOLPH3, SDE2

Column: pcbi.1010761.s009.xlsx-Endo_GEMs-V4437
Genes (26): RARRES1, SYNGR1, SPATA13, ARHGAP24, FOXO1, ZCWPW1, FUT4, ZHX3, HS3ST3B1, FBXO32, KYAT1, STXBP3, LEF1, CDKAL1, SRGAP2, NUDCD3, HMGCR, ZNF431, SH2D3A, KRT6B, FAM199X, GCH1, KANSL3, ZC3H12A, ITGB2, ZNF587

Column: pcbi.1010761.s009.xlsx-Endo_GEMs-V4438
Genes (23): MAFF, MICAL2, MTMR9, OPN3, PAPOLG, USP38, UNC119, P4HTM, MPP7, MAST3, C1QC, UBN2, AKR1C1, AEBP1, GEM, PPIL2, NUAK1, ZFAND4, LY6G5C, SATB1, STAC3, PKIB, MOSPD2

Column: pcbi.1010761.s009.xlsx-Endo_GEMs-V4439
Genes (23): RNF138, MED29, TMEM120B, EID3, ZNF761, PRIMPOL, PTER, GXYLT1, CHST15, LGALS1, RPA4, LYPD3, RELCH, LRRC14, CRTC1, BORCS5, RNF220, INTS1, NCF2, IL4R, NSMAF, BACH2, PHF21A

Column: pcbi.1010761.s009.xlsx-Endo_GEMs-V4440
Genes (23): CABIN1, TBC1D25, SIPA1L3, CD33, MDC1, LYL1, MXRA8, SPATA13, BRCC3, GPATCH1, C2orf68, RAB39B, RBM45, SOX17, CARNS1, RDH10, ZFYVE16, CYP27A1, SC5D, PDZD4, CCRL2, NICN1, ABHD3

Column: pcbi.1010761.s009.xlsx-Endo_GEMs-V4441
Genes (22): MED13L, UBLCP1, GPR15LG, DCP2, ZNF526, EFNA5, FEZ1, PLCG1, GJA4, CAMK1, SENP1, PMS1, DCAKD, SLC43A1, ZNF407, ZNF561, PABPC3, C16orf54, IRGQ, KANSL2, GALNT1, GABPB2

Column: pcbi.1010761.s009.xlsx-Endo_GEMs-V4442
Genes (26): CDK11B, MEOX1, XRCC4, CCDC7, PTN, TMPRSS2, KIF13A, SLC35E2B, RETREG1, ABHD15, ITGB2, FOXP4, CREB5, CCSAP, ADCK1, CTSK, BRICD5, ZNF251, ATP6V1B2, KRI1, CD22, SLC30A4, MGRN1, RRP12, DLG4, PCDH17

Column: pcbi.1010761.s009.xlsx-Endo_GEMs-V4443
Genes (23): ABCD1, SERPINE1, RASD1, ANKRD44, KDM5C, GDPD1, GREM1, SETDB2, UBE4A, CABLES2, SLC38A7, IL3RA, JAZF1, MPPE1, PTGS1, DYSF, ZNF2, KRT16, DOP1B, DLG4, NAP1L2, ARK2C, SDC4

Column: pcbi.1010761.s009.xlsx-Endo_GEMs-V4444
Genes (24): MNDA, RBM48, ADAMTS10, FBXO48, ZSCAN5A, RPS6KA4, PROB1, UBR1, PGAP1, TMEM144, TMTC2, BCL2L11, KLF8, EBLN2, TRIM59, CD24, NHSL2, SCAMP1, ZNF780B, TTLL3, TNIK, ABCB4, FUOM, ZNF778

Column: pcbi.1010761.s009.xlsx-Endo_GEMs-V4445
Genes (26): BAMBI, STX17, CCDC159, ARHGEF37, C21orf91, CCDC126, ABCA1, NDRG2, PPP1R14B, NRAS, TRIM52, ARID4A, ITPRIPL1, ZNF143, TIA1, LRRC7, DRC12, CLEC2D, DAPK2, DNAJC13, HOXB4, PDPR, SRF, FAM174B, LAMB1, SPMIP8

Column: pcbi.1010761.s009.xlsx-Endo_GEMs-V4446
Genes (24): NTHL1, SLC25A37, TRIM59, CEP85L, INTS15, SEC24C, SORT1, ANKRD28, RORA, NOTCH3, USP6, EPB41, SNX30, ZNF282, NEK4, DEGS2, PDIK1L, AKR1C3, HERC1, SDC4, UPK1B, TSLIG3B, CLASRP, CPLX1

Column: pcbi.1010761.s009.xlsx-Endo_GEMs-V4447
Genes (23): E2F3, ANKRD42, EXOC3, NPIPB15, OSGEPL1, KIF21B, GZMB, THBS1, CEP120, PTPRO, ARMH3, GSR, PIK3R3, FASTKD5, OXR1, OXNAD1, TP53INP2, ZNF527, UBQLN2, ZDHHC1, FGFBP2, METTL18, IRAK3

Column: pcbi.1010761.s009.xlsx-Endo_GEMs-V4448
Genes (24): ADHFE1, PTX3, SEMA6A, TMEM143, ALDH1A1, PAXIP1, HP, NIBAN1, PHLDA1, FUCA1, RTKN2, PRRC2B, IL7R, KLHL27, SPOP, CENPC, CIMIP2B, CEP57, ARHGEF6, SPRR2A, ZNF10, CREBZF, GMPR, FBRS

Column: pcbi.1010761.s009.xlsx-Endo_GEMs-V4449
Genes (25): LILRB2, NOP9, CBLB, PARP16, GSN, C5AR2, CCL19, DMGDH, GALNT11, ITIH5, PROX1, BOLA2B, APOL1, ANGPTL4, MMEL1, DENND1C, CABLES2, KDM3B, TCEANC2, CABP4, CLCN7, ACSS1, SNCG, TSPYL4, KLF5

Column: pcbi.1010761.s009.xlsx-Endo_GEMs-V4450
Genes (28): TRAF1, CCDC30, PLEKHF2, CCL23, ENPP2, LMBRD2, SFN, MYL11, LRBA, SWSAP1, RLN2, KIZ, LRIF1, ZNF570, DUOX2, PRR12, KLHDC1, IL3RA, RAB3GAP1, ELL2, PCSK5, SLC30A4, ATP6V1A, MMP2, DSC3, NFYA, IGFBP2, CYP2R1

Column: pcbi.1010761.s009.xlsx-Endo_GEMs-V4451
Genes (25): CCDC191, KLHL8, APOBEC3C, SCN1B, OTUD3, CCND2, PLCE1, PROX1, RARRES1, ZNF526, NIPBL, KLF9, CMC1, MICAL2, NPEPL1, ZNF518A, ZDHHC20, OSBPL10, RCBTB1, WDR5B, PDGFRA, ASS1, GPBAR1, SLC30A4, PABPC1L

Column: pcbi.1010761.s009.xlsx-Endo_GEMs-V4452
Genes (25): PRDM15, TRIM14, ZFP82, ATXN7L2, TMPRSS11D, PDP1, SPAST, STEAP1, SPATA33, ZNF844, CD69, UIMC1, ZNF675, ZNF540, QTGAL, SLC26A11, TSPAN2, TAPBPL, FCHSD2, FCGR1A, HARBI1, LAMC2, KDM6B, PRKCB, CCNYL1

Column: pcbi.1010761.s009.xlsx-Endo_GEMs-V4453
Genes (23): CLDN1, PTPN9, ZNF211, EID2B, NCOA2, PIGB, ISLR, ZNF551, PAFAH2, ZNF347, MXI1, TESC, CXCL16, TCIM, TGM2, ZBED5, PIK3AP1, THAP12, APOL2, AGK, INO80B, ZNF384, PITPNC1

Column: pcbi.1010761.s009.xlsx-Endo_GEMs-V4454
Genes (22): RHCG, PRF1, TNFSF4, IRF7, IPCEF1, FABP3, SLC33A1, THAP12, COL13A1, ZBTB24, TDO2, IPMK, IFI27, TBC1D24, CD209, MAP1LC3A, TPCN1, TMEM131L, CRADD, TMEM192, NECTIN4, WDTC1

Column: pcbi.1010761.s009.xlsx-Endo_GEMs-V4455
Genes (26): ZNF121, NNT, GMIP, S100A2, MESP1, PBXIP1, ZNF587, RNF113A, MSLN, FIZ1, PCNX2, AP1G2, TNFRSF10A, TBKBP1, CFD, PAPPA, KBTBD2, CHMP7, CHN1, NRAS, GALNT10, SPMIP8, AP3S2, CDC20, GIPR, NAP1L5

Column: pcbi.1010761.s009.xlsx-Endo_GEMs-V4456
Genes (21): TPM2, DENND2D, RASGEF1B, PUS7L, SMPDL3A, CD81, POLR3A, MEGF9, MMAA, MXRA8, SPON2, ANKRD44, PPP1R14A, SCAMP1, SHLD1, SCO2, EFNA5, SERPINH1, PGAP3, MDC1, SLMAP

Column: pcbi.1010761.s009.xlsx-Endo_GEMs-V4457
Genes (28): ZNF253, ATXN7L2, UBAP1L, CD40, KIF13B, GCLC, KANSL1L, NMB, PATL1, C2orf42, EPB41, OTUD3, ZNF267, ZNF669, TIFA, ZNF410, OGFRL1, TMEM135, HACE1, CD36, COL9A3, TRIM13, SRGN, PRR7, ETV2, CYBB, C19orf38, ADGRF1

Column: pcbi.1010761.s009.xlsx-Endo_GEMs-V4458
Genes (24): KBTBD8, ARMC8, ZBTB2, DNAJC16, LAMC2, GTPBP10, KIAA1958, NCALD, REL, ANO6, ZNF234, OAS1, ASB1, FNDC1, PHKB, PTPRG, SIMC1, CD1D, NAGA, LPCAT4, PMS1, COX18, DLL4, TRAPPC14

Column: pcbi.1010761.s009.xlsx-Endo_GEMs-V4459
Genes (28): PAN3, ASXL2, SLC7A7, APOD, KDM6A, FHIP1B, SEC24C, RNF24, RENBP, ZBTB49, PFKFB3, PDE4DIP, ARMCX4, CAVIN3, RAB3D, RNF220, MPHOSPH9, PECR, PLXDC2, FZD10, TXN, BCAT1, IFI30, EME2, ATP10D, PSD4, SH2B2, MFSD11

Column: pcbi.1010761.s009.xlsx-Endo_GEMs-V4460
Genes (22): MSI2, SUPT3H, CCDC82, CXCL9, SPMIP8, CEMIP, ESF1, PANK4, SLFN12, CREB3L2, CYGB, PPP1R12B, PHF2, REL, OTOA, TNKS, RECQL, TET3, COL6A1, ZFP91, PDGFRB, BCKDHA

Column: pcbi.1010761.s009.xlsx-Endo_GEMs-V4461
Genes (24): SLC26A11, POLRMT, MMRN2, ZNF766, CCDC144A, SMAD9, FMO5, RBM47, NTS, CD36, TTBK2, OSGIN2, EPCAM, CBX4, EIF5AL1, DAPK2, PCED1A, TBC1D20, TRIB1, MFAP5, AGFG1, DSTYK, TCF20, ZNF595

Column: pcbi.1010761.s009.xlsx-Endo_GEMs-V4462
Genes (24): ZNF236, TMEM156, TGFA, SIGLEC14, PHF2, EXOC3, NKD2, SOX18, FBXO28, RAB11FIP1, RBM34, AMY2B, ZNF764, MSMP, EME2, POLRMT, VWF, SOX17, SRCAP, ZCCHC24, ZNF669, MT2A, CDK17, IREB2

Column: pcbi.1010761.s009.xlsx-Endo_GEMs-V4463
Genes (26): MUC1, ZNF836, FAM25A, ADAP1, POLI, PDZD8, ZNF563, PRKCQ, APBA2, KIF19, KAT6A, NRROS, MAP3K12, TMCO6, NTS, ANKRD27, APPL1, SEC31B, SCN9A, ZNF142, ZNF44, CMKLR1, MLKL, JAK2, NEO1, PLAC8

Column: pcbi.1010761.s009.xlsx-Endo_GEMs-V4464
Genes (26): OPN3, TRAPPC8, SCYL2, MPPE1, ATP10D, DICER1, RRM2, ALDH2, GSPT2, MKI67, GCH1, ISG20, CXCL10, IVL, ARHGAP19, SLC35E2B, ZNF611, APOBEC3D, ABHD13, PMCH, HARBI1, GAB3, ALG12, ANGPTL4, MKLN1, APCDD1

Column: pcbi.1010761.s009.xlsx-Endo_GEMs-V4465
Genes (24): UACA, PLXDC2, LIX1L, RETREG1, ZNF615, DDX60, R3HDM1, IL12RB2, PRKAR2A, ADM, ZNF383, EPHA1, BAG3, EXOC1, PTER, LRRC27, EDEM1, LRRC37B, ADGRG3, UFL1, TCF20, KCTD13, NR2F1, FBXO34

Column: pcbi.1010761.s009.xlsx-Endo_GEMs-V4466
Genes (27): CD69, OSBPL10, HDDC3, SETD6, DFFB, PEX39, WDR83, DENND4A, NFKBIB, EPCAM, ERRFI1, CEMIP, ZBTB2, WDR73, KDM1B, PIK3CG, ZBTB33, FAM184B, INKA2, MCPH1, ATP5MGL, NTNG2, SULT1C4, DYRK2, ZNF765, TAB3, TYW5

Column: pcbi.1010761.s009.xlsx-Endo_GEMs-V4467
Genes (27): MR1, CHFR, CISH, CPQ, TMTC1, ZKSCAN8, TBC1D2B, UIMC1, PHKG1, IPMK, ZNF267, TARS3, TRIM73, ULK3, CEACAM21, TK2, ATG9A, CEPT1, ST8SIA1, MAP2K6, TMEM154, LYAR, ZDHHC17, ENTPD1, RIC3, EIF2AK3, PPM1K

Column: pcbi.1010761.s009.xlsx-Endo_GEMs-V4468
Genes (23): PYROXD2, PPP1R3D, ERMP1, MAPRE2, ZNF665, UBE2S, ZNF439, PHKG2, ABI3, PATL1, GOLGA8Q, GZMB, HEATR5B, TM6SF1, CPNE8, MYO15B, TNFSF4, KLK5, CD79B, ATF1, MAPDA, HS3ST1, SEL1L

Column: pcbi.1010761.s009.xlsx-Endo_GEMs-V4469
Genes (24): SERPINB4, GCNT1, BCL2, XPC, ZNF764, ASRGL1, MYD88, SLC2A4RG, RAB27A, TNFRSF1B, TLR2, ERGIC1, MGST1, SAP30, PIK3C2A, SNAI1, WDR6, PRKCE, MSLN, ZNF561, GRAMD4, SNX18, CA11, CDK13

Column: pcbi.1010761.s009.xlsx-Endo_GEMs-V4470
Genes (23): TOM1, RBM47, NR1D2, CCDC7, ZNF284, WDR11, ITGA9, ATXN7L1, ZNF439, TYROBP, SMAGP, BMPR2, FXYD2, GTPBP2, STAM, GPX3, EGLN3, WFDC2, GLYR1, ZNF816, MTMR3, SELP, HOXB4

Column: pcbi.1010761.s009.xlsx-Endo_GEMs-V4471
Genes (26): TYROBP, HIVEP2, IKZF3, CEP126, EMSY, SNIP1, CDCA7, ATXN1L, TRMT10B, H1-4, NDE1, CPNE5, SLC35E1, BANP, COL3A1, SEMA4F, MICU2, NBPF3, SLC4A8, CD86, PUS10, LPGAT1, STYX, CKAP2, CHML, HOMER1

Column: pcbi.1010761.s009.xlsx-Endo_GEMs-V4472
Genes (24): EMP2, NCAM1, PLPP3, SYNC, MARK2, TRMT10C, ABCC10, SLC38A10, LYSMD3, NRROS, PAPOLG, SDR42E2, CALHM6, ZCCHC3, RALGPS2, HNMT, ZCCHC7, ZBTB4, ABHD2, MCF2L2, ZNF282, APOD, SCRN2, FAM193B

Column: pcbi.1010761.s009.xlsx-Endo_GEMs-V4473
Genes (22): RNF113A, GSK3B, APOD, TWIST2, GCC1, SWAP70, GTF2H2C, BACH2, PRSS8, GPR155, FAS, NATD1, INAFM2, KIAA2013, GPR65, HSPA2, WDR6, SIN3A, SKI, ZCCHC24, WDFY3, RHOT1

Column: pcbi.1010761.s009.xlsx-Endo_GEMs-V4474
Genes (22): MBTD1, IER5L, ZSWIM9, CCL20, TM6SF1, TOP3B, CEACAM6, TPRN, FBXO44, NISCH, RARRES2, RUNX1, KLRG1, TBL1X, TNS2, TMEM87B, ZNF77, FAM184B, KCTD2, MED14, AP4B1, KLHL27

Column: pcbi.1010761.s009.xlsx-Endo_GEMs-V4475
Genes (25): RABL2A, UCHL1, DUSP14, SDC2, LMNB1, PHAF1, PCID2, P4HTM, MFGE8, PREX1, BRD1, EXOSC6, KANSL3, MCOLN1, QRICH1, ADAM12, ZNF230, EGLN1, OAF, RPAP2, ZNF680, SFR1, TCAF2, KCNMA1, BAG5

Column: pcbi.1010761.s009.xlsx-Endo_GEMs-V4476
Genes (25): SOCS2, SYNJ1, HES4, TGFBI, PILRA, CAMK1D, SLC2A6, FABP4, COA6, APP, SEPSECS, ZNF546, GNAQ, ZBTB10, CXCL2, PRR14, ACTA2, CLEC4E, TM7SF2, LMTK3, UBXN7, PPM1N, ZNF510, FAM217B, CCDC142

Column: pcbi.1010761.s009.xlsx-Endo_GEMs-V4477
Genes (24): RPS3A, MIB1, CYTL1, NEXN, PIK3C3, ABHD13, ZNF844, CCR6, ZCCHC2, MIA2, CCL7, NFX1, GPR82, TTPAL, SLC6A16, TDO2, H2AZ1, ZNF557, ITGAE, BMAL1, IGF2R, ZBTB41, C1R, ARHGEF9

Column: pcbi.1010761.s009.xlsx-Endo_GEMs-V4478
Genes (26): SLCO4A1, PERP, NEK9, RHOBTB3, NAP1L5, VPS9D1, HTT, HINFP, DCAF8, ACTG2, SLC16A11, SLC10A7, KIF21A, SAMD9, CBFA2T2, CPEB3, ZNF14, KCTD18, CLN3, ACOT4, SQLE, MKNK1, SCAMP1, SEMA3B, KDM1B, ASF1A

Column: pcbi.1010761.s009.xlsx-Endo_GEMs-V4479
Genes (26): TNS2, BCL3, CHFR, VPS45, GMIP, HEXD, COL15A1, PROK2, GGT1, CAVIN1, ARMC7, KANSL1L, SLC2A13, SETD6, EFNA1, CABLES2, ZSCAN12, ZNF517, KRT19, SLFN12, ZNF726, H4C8, ANO6, SUZ12, NLRC3, CGRRF1

Column: pcbi.1010761.s009.xlsx-Endo_GEMs-V4480
Genes (24): ABCB1, VCAN, COCH, SBF1, ZNF461, TNFSF14, FABP4, CIPC, GNGT2, KLF9, SULT1A3, GTPBP10, ZNF316, C1orf162, SPOCK2, AK9, ZNF280C, AKNA, ZNF813, FAM110D, PLIN2, NCF4, ENHO, INTS15

Column: pcbi.1010761.s009.xlsx-Endo_GEMs-V4481
Genes (25): GSDMB, NOTCH4, KDM4B, RASD1, ZNF879, ARL11, PATJ, CLDN15, CDK17, SOCS3, JMY, LIX1L, DHRS1, S100A12, TRPM2, TAMALIN, ATF7IP, PCYT1A, SLC39A8, ENHO, TGFBR3, REC8, TRIM14, ATG14, ZBTB40

Column: pcbi.1010761.s009.xlsx-Endo_GEMs-V4482
Genes (23): IL22, PLCL1, CST7, ITFG2, MCM3AP, DBT, DPYD, CLIP4, PCED1A, HAGHL, SIPA1L1, LTB, UNC119, PCNA, CEBPD, BRWD3, PROX1, LASP1NB, SBF1, SCYL3, PIP4P2, GRHL1, LY6K

Column: pcbi.1010761.s009.xlsx-Endo_GEMs-V4483
Genes (24): ERN1, TTC38, METTL16, TSC22D1, PPP6R1, SEC31B, KCNE3, EXTL3, ZFPM1, CENPF, FBXO48, DES, PSCA, ZNF76, PRRT2, TNFRSF21, S1PR2, ERCC6L2, TIMP3, RNF113A, TMEM267, IRAG1, DKK1, BCAS1

Column: pcbi.1010761.s009.xlsx-Endo_GEMs-V4484
Genes (26): ERRFI1, ARID2, LRCH3, CEP135, BCL9L, STK36, AHCYL2, DOCK5, ABI3BP, PLCL1, LCN2, PIK3CD, METTL16, CD40, FOXP4, CCDC32, LRIG1, RENBP, ACSL1, ZNF701, NUDT7, AKTIP, MINDY1, CRACR2A, ZNF592, AIF1

Column: pcbi.1010761.s009.xlsx-Endo_GEMs-V4485
Genes (26): ZNF582, SPRR2D, TMEM144, ITGA4, ARL4C, ZNG1B, TRPV2, RPS3A, SCLT1, MED1, DBF4, ZRANB1, CLEC10A, NBAS, TMEM63A, VPS54, RASA3, STK38, C9orf72, USP19, FAM110A, ATP2A3, PSTPIP2, GPS2, JMY, GPRIN3

Column: pcbi.1010761.s009.xlsx-Endo_GEMs-V4486
Genes (21): PDE7A, PTPRN2, TOP3A, RBM10, HAUS3, BOD1L1, ITGA1, MTERF2, PTAR1, SEMA3A, ATMIN, TRAF6, SMIM43, PTGS1, LYAR, PFKFB4, PHC2, TBC1D14, TMEM260, IL12RB1, TTC13

Column: pcbi.1010761.s009.xlsx-Endo_GEMs-V4487
Genes (27): PITPNC1, INPP5B, LAMP5, NIBAN2, CNNM3, ZFPM1, RFNG, TNFRSF17, NUP214, SRGAP2B, TRPV2, ZSCAN26, NEK8, TNPO3, TUT1, ZNF136, CYP1B1, ZNF506, FSCN1, ALOX5AP, FLCN, ZCCHC10, PTX3, ARHGAP19, FBLN5, CAPG, ENO2

Column: pcbi.1010761.s009.xlsx-Endo_GEMs-V4488
Genes (25): ETV2, SNIP1, ADAP2, TOB2, FBXO32, EEIG1, EIF2AK3, MTRFR, C2CD2L, CARD11, APH1B, ZNF248, AGK, KIF20B, GOLGA8B, GGA2, ENO3, RALGAPA2, MAN2B1, CYB5R5, EAF2, GDF15, LY6K, ARID3A, NEK8

Column: pcbi.1010761.s009.xlsx-Endo_GEMs-V4489
Genes (25): ZNF280B, GATD3, KCNE3, USP4, ATG13, CCL20, CPPED1, CLCN6, DENND10, CEP250, GSAP, PLCB1, COQ7, COL4A2, PRMT7, HINFP, DISC1, TNFRSF9, FRAT1, ZNF567, CCDC141, ZNF517, TTPAL, MBD2, DPYD

Column: pcbi.1010761.s009.xlsx-Endo_GEMs-V4490
Genes (28): GJB2, FBXO31, ATOSB, SIGLEC10, RUBCN, SECISBP2L, CYB5D2, SOAT1, ZBTB49, MT1E, FBXO42, HPS3, REM2, BTBD9, ZNF816, PCOLCE, ZNRF2, MSMB, SLC51A, AGMAT, ZNF266, GDF15, SMURF2, CAV2, ST3GAL2, CNST, KCTD21, ANGPTL4

Column: pcbi.1010761.s009.xlsx-Endo_GEMs-V4491
Genes (25): CCDC142, ABCA1, FBXO48, ZNF225, ABCD1, TENT4B, HPS3, POGLUT1, MBD3, CCL17, GALNT11, XRRA1, HSPA1B, CCNB1, TC2N, GPD2, RAD9A, ACSL6, DUSP28, TRAFD1, ZNF277, WBP1, DHX58, DCN, MS4A6A

Column: pcbi.1010761.s009.xlsx-Endo_GEMs-V4492
Genes (22): STK36, RNF170, NCBP3, TRAF5, SKIC2, BOLA2B, IKZF5, GLCCI1, IGF2R, PPP1R3E, CDKN2A, ACAD8, ASGR1, ARMCX4, HELB, SETDB1, CYP27A1, NCF4, TUBD1, B3GNT2, ZNF514, CALHM6

Column: pcbi.1010761.s009.xlsx-Endo_GEMs-V4493
Genes (25): NR1D2, LPAR2, IL13RA2, MEX3C, FCN1, NAALADL1, FBXW8, PTAFR, RPRD1A, PPOX, LIN37, CRACR2A, RNASEL, SLC31A2, PPBP, ICA1L, COL4A1, CGAS, FBXO44, SMARCD3, PPIC, TMEM63A, TIPE1, SCPEP1, ICE2

Column: pcbi.1010761.s009.xlsx-Endo_GEMs-V4494
Genes (27): NRGN, CNNM2, SLC16A4, FXYD2, FBXO11, RAB24, DKK3, MID1IP1, SLC38A7, SWSAP1, IDE, LY6G5C, EXD3, DHX8, CDK13, STRADB, PPM1A, KLK5, CCDC152, SLC25A40, SPHK1, ZNF770, ATXN7L2, ID1, CHST2, RIF1, ZBED4

Column: pcbi.1010761.s009.xlsx-Endo_GEMs-V4495
Genes (22): RPL7, PDGFRL, IRAK4, E2F3, CEMIP, PIK3CG, PHKG2, KCTD7, ZNF726, TMF1, TBCD, PCDH12, MX1, CAMK1, FEM1B, NBPF3, NMB, ZNF585A, CRY1, HVCN1, CLSTN3, PTGDS

Column: pcbi.1010761.s009.xlsx-Endo_GEMs-V4496
Genes (24): COL17A1, WDSUB1, BCDIN3D, ITPRIPL1, ZNF284, THAP1, NPAT, OPA1, KCNK6, FBLN5, SAMD8, S1PR2, HYCC1, NRP2, ALG6, CPT1A, PIM2, ZSWIM4, NKRF, VAMP1, FCER1G, ZNF468, TRIB3, CASP2

Column: pcbi.1010761.s009.xlsx-Endo_GEMs-V4497
Genes (25): NUDT7, MAP9, TRIM33, IFITM1, INPP5F, TTC7A, RFX1, ITGA4, C9orf72, PDZD4, ZNF512, SAXO6, PBX3, UBE4B, FBLN2, SH3TC1, INPP5K, LBH, RINL, NAP1L2, UBOX5, MSL2, SECTM1, DXO, FANCA

Column: pcbi.1010761.s009.xlsx-Endo_GEMs-V4498
Genes (24): ZNF461, CLEC11A, RNF214, KRI1, SGPP1, RIPK2, NLK, SHROOM1, STARD9, EXTL3, ZNF92, FAM13C, TNFSF8, SLC25A30, TFEB, CXorf38, KCNK5, LMBRD2, ZNF747, ECM2, PEX39, SPN, ELN, TFF3

Column: pcbi.1010761.s009.xlsx-Endo_GEMs-V4499
Genes (25): HOXB2, NACA2, TLK1, FCRLB, ZNF529, PRKAA1, BTN3A3, STK39, TTC33, THSD1, ACTB, VNN1, ACSM3, BCL3, ZNF335, PPIP5K2, PRKCB, AGAP4, VAV3, POMT1, ZNF254, SWT1, XYLT2, RETREG3, LAMC1

Column: pcbi.1010761.s009.xlsx-Endo_GEMs-V4500
Genes (26): ZFYVE27, URGCP, ARAP2, CNOT9, PDK4, IFIT3, CXorf65, MAFB, PTPRJ, ATXN3, OCLN, CYTL1, PPP1R3D, APBA2, ABCA2, HSPA1B, SNX10, PLEKHG2, JDP2, KLF8, LIPT2, CLDN5, HUS1B, LRRC27, FANCB, UXS1

Column: pcbi.1010761.s009.xlsx-Endo_GEMs-V4501
Genes (25): METTL8, C12orf60, SMG5, ZNF500, ST6GALNAC6, RDH10, CALHM2, ZNF738, VAV3, FGFR1, LGR6, ZDHHC21, STXBP5, RAP2C, CRABP1, ZNF595, CCL4, SGMS1, APBB3, CYP3A5, CYYR1, SGTB, PDE4D, FBXW11, FCSK

Column: pcbi.1010761.s009.xlsx-Endo_GEMs-V4502
Genes (25): SCX, DSE, ABCB1, DENND5A, TIA1, COQ7, ZBTB41, TRANK1, SERAC1, P4HA2, TMPRSS11D, SLC16A3, PIGN, C12orf76, FLVCR1, ZNF92, PIBF1, NEO1, SPOCK2, RRM2, MON1B, ASGR2, PLEKHG2, RIC8B, VNN1

Column: pcbi.1010761.s009.xlsx-Endo_GEMs-V4503
Genes (23): YBEY, NAPB, NPTN, MSMP, WDR48, RNF4, MAPDA, ARHGAP24, RASA3, TBXAS1, WDR5B, MAP3K5, LRP2BP, PCED1A, TGM1, COXFA4L2, CXADR, MYSM1, TAL1, SMIM5, MICB, FHIT, ACAD8

Column: pcbi.1010761.s009.xlsx-Endo_GEMs-V4504
Genes (27): ZNF420, RESF1, VRK3, POLR2J2, ZCCHC2, HAS2, NUDT17, LETM2, PIDD1, SATB1, RHOT1, KIZ, PRMT2IP, ASAH1, POLD4, ITGB4, ZFR, MMRN2, ZBED4, HACD1, AQR, LPCAT4, BROX, CATSPERG, KIAA0040, DIABLO, LILRB3

Column: pcbi.1010761.s009.xlsx-Endo_GEMs-V4505
Genes (24): CALCOCO1, TMT1A, ZC3H12D, LRRC37B, RNF103, VEZF1, JAG1, TRIM5, MOSPD2, ADGRE2, TSC22D1, MMP11, CHRNB1, LARP4B, PRR14L, NUP214, COL4A2, SLA2, NSG1, SELE, ULK1, RAD1, TSPAN7, ITPRIPL1

Column: pcbi.1010761.s009.xlsx-Endo_GEMs-V4506
Genes (27): F8A1, TRAPPC5, ZNF407, TYW5, POSTN, RIC1, IL11RA, APLNR, ALOX5, HDAC7, JSRP1, SPRR1B, VCPKMT, GPR137B, LTA, PLB1, FHL1, METTL15, ZNF569, UGGT1, TTLL3, TRIM58, DGKA, VILL, TMEM116, PAPPA, PRSS27

Column: pcbi.1010761.s009.xlsx-Endo_GEMs-V4507
Genes (22): LRRC8B, IL17RA, DCAF16, H2BC11, HSPB8, CAVIN3, LIM2, GCLC, SPIN2B, SNRNP48, TENT5C, TPSB2, EML4, ZEB2, PPP3CB, ZNF568, SPATA20, TUBA1B, MED16, PLPP5, TUT7, XPNPEP3

Column: pcbi.1010761.s009.xlsx-Endo_GEMs-V4508
Genes (26): AGMAT, SETD4, ERO1B, RPRD1B, DNASE1L3, WFDC1, ZFP62, EEIG2, SEC31B, B3GAT2, LPCAT4, BLTP1, PNPT1, LRRC26, N4BP3, EGFL6, LEMD3, NEIL1, ZNF814, ENHO, AJM1, OXNAD1, FRMD8, SETDB1, CCDC186, RASSF4

Column: pcbi.1010761.s009.xlsx-Endo_GEMs-V4509
Genes (26): CCL4L2, SEZ6, STK38L, PHACTR1, FCSK, CDK13, KLHL17, ADAMTS4, GALC, CEP350, CLDN15, ZNF688, MYBL2, NAA25, RP9, POM121C, POLG2, GPX2, ANKRD55, RBP5, SAT1, GNAO1, ZNF91, FSD1, PCED1A, AGAP6

Column: pcbi.1010761.s009.xlsx-Endo_GEMs-V4510
Genes (24): L3MBTL3, TOM1, SRGAP2, MVB12B, HEATR3, KAT8, FOXK2, C6orf136, DHX37, CEACAM21, PDE4A, LIPT1, ABCB10, ARHGAP24, PRRT3, EDNRB, MAML3, CCL19, LMO7, DNAJA4, ABCA7, SLC33A1, IRAK2, SLC36A1

Column: pcbi.1010761.s009.xlsx-Endo_GEMs-V4511
Genes (23): GCHFR, WHAMM, SERPINA1, ZC3H12A, DAPL1, ACTB, USP28, BRICD5, KAT6B, BMPR2, PDIK1L, MVB12B, ZBTB35, SMAD7, NCDN, TFDP2, ACOX1, LY6D, ZSCAN26, NLRP1, ERN1, DENND2C, CXCR2

Column: pcbi.1010761.s009.xlsx-Endo_GEMs-V4512
Genes (25): GALNT11, ALDH5A1, SETD1B, DTX3, STC2, FAM193A, COQ10A, GMCL1, CCL5, EML4, PPP2R5E, ASS1, MAST3, EVI5L, CIITA, EPM2AIP1, SCGB3A1, PDK1, SP4, ANKRD52, AKAP8L, KIF1B, MFAP5, ZBTB49, N4BP3

Column: pcbi.1010761.s009.xlsx-Endo_GEMs-V4513
Genes (23): LIPT2, ACBD4, RCBTB1, ADGRE2, SLPI, PID1, CCL3, USP9Y, IKBKB, AGA, CNOT10, ELF4, NCOA6, RNF141, ERO1B, MAFB, LMO7, TOX, CST1, CSTF2T, RABL2A, ZIK1, ABRAXAS1

Column: pcbi.1010761.s009.xlsx-Endo_GEMs-V4514
Genes (25): FMOD, AASDH, ARID3B, SMCO4, PANK4, KCNJ2, TATDN2, ANKRD52, OGT, VPS11, MCM9, ABCB7, DUOX2, DUSP2, PGF, FES, ZMYM3, PATL2, ZNF707, TRIM4, IRS2, SPON1, LPGAT1, ARMH3, GCNT1

Column: pcbi.1010761.s009.xlsx-Endo_GEMs-V4515
Genes (24): ARL17A, ZNF583, GTF2B, ZNF155, ZNF264, MYO15B, UMAD1, C1orf21, NSG1, TGFBRAP1, PSEN1, CHST2, LLGL2, ZNG1E, ZEB2, MINDY1, H2BC5, ZNF445, FGD4, MATN3, BACH1, ZFP82, FXYD1, NUPR1

Column: pcbi.1010761.s009.xlsx-Endo_GEMs-V4516
Genes (22): AHCYL2, PRRX1, PPP1R3B, PLXDC1, KDR, MMP19, GPR137B, FAM117A, FBXO42, FAM193B, LACTB, STRBP, EDNRB, SAMD9L, VCAM1, KDM6A, METAP1D, MYD88, ZNF836, SHPRH, C12orf60, UCHL1

Column: pcbi.1010761.s009.xlsx-Endo_GEMs-V4517
Genes (26): RRAD, NUP58, PRKCB, HOXD9, FCGR2B, PPIL2, SOD3, TMEM176A, BPIFB1, ZNF780B, MOSPD2, THSD1, ZNRF1, FAM24B, F5, XYLT2, TLR2, OXSR1, TMEM62, TNRC18, ATG16L2, HELQ, CLDN7, HERC3, PLEKHG2, MYLIP

Column: pcbi.1010761.s009.xlsx-Endo_GEMs-V4518
Genes (26): WDR7, NUSAP1, STMN3, LASP1NB, PROX1, GOLGA8A, FHOD1, CCDC102B, DNAJC16, TNFRSF11B, RP9, FCF1, ATG9A, GLT1D1, FCHSD1, AGPAT3, MSR1, QPCT, ZNF687, ANKRD37, TMEM80, BCL2A1, TMEM63A, KRT81, NAPEPLD, ZSWIM4

Column: pcbi.1010761.s009.xlsx-Endo_GEMs-V4519
Genes (26): AGAP6, CTSK, FGF7, CDHR3, KLHDC10, PRKX, AGGF1, USP19, FABP3, TP53INP2, C2orf69, UBASH3B, TAF4, AJM1, CLDN3, ADPRH, MYO1F, ITGA10, HOXD8, PPP1R3E, SFT2D2, TNF, SMG7, KRT17, ULK3, ATG9A

Column: pcbi.1010761.s009.xlsx-Endo_GEMs-V4520
Genes (25): AEBP1, FBLN1, TAB3, SLX4, XAB2, MCTP2, ATP9B, MCPH1, MAP4K4, SH2D3A, C3, CSRP2, SEL1L3, EHF, FEM1A, HCFC2, TMT1A, RIN3, SLC6A14, ITM2A, DAPP1, ATR, COLGALT2, C11orf21, SPHK2

Column: pcbi.1010761.s009.xlsx-Endo_GEMs-V4521
Genes (22): HPS1, THBS1, KLHL15, NCKAP5L, BTBD9, BCAS3, CD14, ZBTB22, MOAP1, GPRC5A, PRKCQ, CRTAM, MIGA2, PGD, RNF130, SLC27A3, SLC25A53, INTS8, DNAAF2, CES1, MX1, IFFO1

Column: pcbi.1010761.s009.xlsx-Endo_GEMs-V4522
Genes (26): OSBPL7, WDR59, STAM2, PHLPP2, PPM1F, MEGF9, PRKD3, B3GNT7, ARB2A, ZNF780B, CTSB, ZNF500, TRAK2, ZNF786, AGA, STC2, ATXN1L, FSAF1, FBXL17, SLC12A6, MEMO1, OCLN, CP, GPD2, UBXN11, KAT8

Column: pcbi.1010761.s009.xlsx-Endo_GEMs-V4523
Genes (25): RAB11FIP2, ABHD3, NHLRC4, PRKCA, SPOPL, ZNF526, HHAT, SRGAP2B, PKN2, PEX39, CDK11A, DHX34, PHLDA1, PCOLCE, KIF3A, CLCN5, SOS1, PIGB, TRPM2, LFNG, GLT1D1, SERP2, CAAP1, HIF1AN, FABP3

Column: pcbi.1010761.s009.xlsx-Endo_GEMs-V4524
Genes (25): ACAD8, FCHO1, MMP25, OCEL1, CD226, TOM1, PSEN1, SAMSN1, SIRPB2, ZNG1B, ABCB1, TUBD1, C17orf67, ZNF570, SYMPK, KRT15, CERK, DHX8, HSPG2, TUT7, PLEKHO2, PABIR2, EDN2, LFNG, PPP6R2

Column: pcbi.1010761.s009.xlsx-Endo_GEMs-V4525
Genes (24): ANKRD37, CARD11, TTC32, FYCO1, LHFPL6, COL9A3, MCM9, C2orf69, NELL2, ZNF316, ZBTB14, TMEM116, CNFN, IFITM1, STK36, C1QTNF3, RRAGD, USP38, UPP1, FCGR3A, HTRA1, MAP3K12, SCN1B, ZFAND4

Column: pcbi.1010761.s009.xlsx-Endo_GEMs-V4526
Genes (27): TTN, ANKRD35, HPSE, TM7SF2, GRHL1, SLC25A44, HERC5, BTBD9, COL4A2, PLCE1, HECTD4, POMC, ZFAT, CRTC2, ERRFI1, BCDIN3D, DCAF8, SCAF8, GRIPAP1, CALHM2, TRMT2B, LMOD3, H2BC11, STK38L, LILRB3, SESN2, KIAA0513

Column: pcbi.1010761.s009.xlsx-Endo_GEMs-V4527
Genes (26): CKAP2, SLC7A6, RBKS, UXS1, ETFBKMT, CHRNE, UGGT1, TCAP, ZNF546, DPF3, OAS1, ZNF551, POLR3A, SYTL3, AGR2, PLAUR, ZCCHC18, DUOX1, PLTP, TRMT10C, OCEL1, NKD2, TFCP2, KRABD2, ITCH, ADA2

Column: pcbi.1010761.s009.xlsx-Endo_GEMs-V4528
Genes (25): CEP135, ATP9B, HEXD, FXYD1, APPL1, SULT2B1, ERO1B, FLVCR1, COMP, ZNF783, NUDT17, HBB, MMAA, KCNN4, ST8SIA4, TPM2, TMEM135, MAP3K12, CDH11, ZNF528, WDR37, FSCN1, TBC1D14, ABCA2, CHI3L1

Column: pcbi.1010761.s009.xlsx-Endo_GEMs-V4529
Genes (22): HSD17B7, FBLN5, C21orf91, SUZ12, SPOP, STAC3, ADAM19, XRN1, RPS6KB1, TAOK1, SAMD8, TTC31, SPSB2, COX18, TLE3, EPHX2, SNED1, GOLGA8B, POLI, SYNE3, PERP, GPR137B

Column: pcbi.1010761.s009.xlsx-Endo_GEMs-V4530
Genes (25): MRC1, RASA2, IL26, ENPP2, THRA, DUSP28, PPP1R15B, CPVL, NLK, ISLR, ZNF514, BRICD5, NCDN, CUTC, ZNF230, RGS4, ZFAND2A, ZFYVE28, AEBP2, TMPRSS2, NAIP, CCDC144A, CHD7, SYTL3, SYNJ1

Column: pcbi.1010761.s009.xlsx-Endo_GEMs-V4531
Genes (26): MATK, MAFF, ZFP30, ZNF564, SKI, CBLL1, FBXL17, PLCXD1, MMP11, FAM117A, RRAGB, RPL7, THADA, NCOA3, GALK2, SLC16A11, VCPIP1, IGSF8, NAA40, C2orf68, LYVE1, AGAP9, RENBP, DENND6B, PAGE2, CAPN7

Column: pcbi.1010761.s009.xlsx-Endo_GEMs-V4532
Genes (22): PASK, RAD1, BMP2K, ORC4, REC8, MMP14, INSR, PXK, KPNA6, ZNF287, DUSP22, THAP2, TLR5, CFP, ZNF564, DNASE1L3, SYNPO2, RRM2B, FRMD3, TUBGCP6, DHX34, CCL3

Column: pcbi.1010761.s009.xlsx-Endo_GEMs-V4533
Genes (22): MTSS1, ZNF33A, ZBTB41, ARRDC4, DMKN, ZNF274, GPR132, SLC4A8, FOXK2, GPR155, AQP3, KPNA6, ZNF217, HGS, ASS1, CHRNB1, CEP57, CAVIN3, ZNF761, LRP3, INO80B, ESR2

Column: pcbi.1010761.s009.xlsx-Endo_GEMs-V4534
Genes (28): PATZ1, ANKRD37, NOTCH4, KCNMA1, DPP8, UBXN2A, TNIP3, GUCY1A1, FAM193B, TMEM88, GATAD2B, TSLIG3B, ZNF256, ZBTB37, CD55, JAML, BCLAF3, RNF122, MORN3, STRBP, ZRANB1, ZMYND8, RIPOR2, TMEM127, KANSL1L, TRAT1, FLVCR1, SLC30A4

Column: pcbi.1010761.s009.xlsx-Endo_GEMs-V4535
Genes (26): ORMDL3, C1S, SNX9, FGF7, METTL16, SLC2A13, IDO1, PM20D2, TDRD7, WIPF2, STATH, SERPINB5, MBD5, FBRS, LRRC69, ABCD1, STX3, MCF2L2, E2F5, ITPR2, MAP1LC3A, DIRAS3, ZNF800, FURIN, RUBCN, SLC40A1

Column: pcbi.1010761.s009.xlsx-Endo_GEMs-V4536
Genes (21): PRRT3, CLCA4, ATP7A, IDE, TMEM182, FRMD8, MICAL2, FAM184A, B3GAT2, AP1M1, CLDN14, CHI3L1, COL9A3, DCN, FAABTP, CEMIP, TNFSF4, CCL3L3, THY1, ZNF284, ZC3H18

Column: pcbi.1010761.s009.xlsx-Endo_GEMs-V4537
Genes (25): INO80B, ANGPTL2, ZC3H8, PLXNC1, ALS2, NMT2, PROB1, H2AC8, HOPX, SNED1, GPBAR1, SPSB2, NLRC5, TUBA1C, SS18L1, ZNF280B, ZFP62, TIMP3, TNNT1, AP3M2, MMP17, DNAJB4, SLC25A44, EFEMP1, ATXN7L3B

Column: pcbi.1010761.s009.xlsx-Endo_GEMs-V4538
Genes (26): DRAM1, PRMT9, COL4A1, PHF2, MPP7, GDF10, TRIM21, CYBRD1, INAFM2, ADGRG3, FRMD4A, MLC1, TRAPPC9, WDR37, SNX20, CST3, WASHC2C, SLC37A3, CA11, GPR137B, RHOQ, ZNRF2, FAR1, LOXL2, IGIP, LMTK2

Column: pcbi.1010761.s009.xlsx-Endo_GEMs-V4539
Genes (25): ANKRD22, ENO2, CCNK, CLSTN1, P2RY8, FLVCR1, SMOX, OXSR1, SBF1, EGR1, ZNF525, PITPNM1, IRAG2, LRRC37B, PHKB, CNOT6, H4C8, ACAA2, STXBP6, DUSP16, TRMT2B, ZNF671, RAB9A, LST1, DDHD1

Column: pcbi.1010761.s009.xlsx-Endo_GEMs-V4540
Genes (24): MSR1, PLVAP, PPM1K, INTS6L, SERPING1, MSMP, ADAMTS5, IPCEF1, RBKS, GOLM2, CEMIP2, NBPF19, BTBD9, CAPN7, S100A13, COG5, PUS7L, ZNF875, FBXO44, RLF, NVL, PFKFB4, KIAA1958, ULK2

Column: pcbi.1010761.s009.xlsx-Endo_GEMs-V4541
Genes (25): CACNA1A, CCDC170, POLL, ZDHHC1, GAS7, KLHL26, PRKCQ, ING5, FBXL20, TXNRD1, RBSN, TUBD1, ZNF8, LYSMD3, ZNF891, GKAP1, ZNF839, GABPA, APOBEC3F, BLM, TNFRSF8, TASOR2, ZIK1, DENND4B, ADTRP
